Paper: PMC11251365 (part 8 of 8)
Source: Rummagene, which extracts columns of genes from supplementary tables. Genes are given as human symbols even where the study used another organism, and not in the table's order.

Column: 12864_2024_10573_MOESM3_ESM.xlsx-b_Gene_IDs-OT_Cyan
Genes (201): ABCA2 ACVR1 ADAMTS1 ADIPOR2 ADRB1 AEN AFAP1L1 AIF1L APLP2 ARHGEF28 ATF3 ATP1A1 C2CD2 CA4 CAB39 CABIN1 CACNA1H CCDC13 CD151 CDH10 CDH19 CDR2L CEBPA CERS2 CFAP70 CHST3 CLDN11 CLDN20 CLIC4 CLMP CNKSR3 CNP COL27A1 CREB5 CRYAB CRYBA1 CTNNA3 CTTNBP2NL DAAM2 DAB1 DCBLD1 DEGS1 DHX37 DOCK10 EEIG1 EGFLAM EHD4 ELOVL1 ELOVL7 ENDOU ENPP2 ENPP6 EOGT ERMN ETNK2 ETS2 EXOG FA2H FAM177A1 FAM53B FGFR2 FGL1 FITM2 FOXN2 FSCN1 GAB1 GAB3 GALNT2 GAN GCLC GGACT GINS2 GK5 GMFB GNAI1 GNPNAT1 GPR137C GPR62 GPRC5B GTPBP2 GYG1 HAS2 HERPUD2 HGF HIP1 HMOX1 HYCC1 IL12RB1 INF2 INSR ITGB8 KANK1 KCNN3 KCTD4 KIAA0040 KLHL38 KREMEN1 LAMC1 LPAR1 LRRC1 LTBP1 MAP4 MAPK8IP1 MARCHF8 MARK1 MBP MMD MOSPD2 MRPS18C MTM1 MTUS1 MYO18B MYO1D MYRF NCAM1 NDRG1 NFASC NIBAN1 NINJ2 NKX6-2 OTOL1 OTUD7B P2RY13 P3H2 PCDH20 PDLIM2 PHLDB1 PHLPP1 PIK3CB PIP4K2A PKP4 PLEKHG4 PLLP PLP1 PLS3 PNPLA2 PPFIBP2 PPP1R16B PPP2R3B PRAG1 PRKRIP1 PTPN3 PTPRE PXMP4 RAB26 RALGDS RAP2C REEP3 RFC2 RHOB RHOU RILPL1 RNH1 RNPEPL1 RRBP1 S1PR3 SCCPDH SCD SEC14L5 SEPTIN5 SEPTIN8 SLAIN1 SLC16A1 SLC16A10 SLC22A7 SLC25A29 SLC44A5 SLC45A2 SLC49A4 SLC6A9 SMIM8 SMURF1 SOX10 SOX8 SPECC1 SPPL2A ST18 STX2 SUCLG2 SYN2 SYNPO2 TBC1D2 TESK2 TGFB3 TJP2 TMEM125 TMEM52 TMEM63A TMEM87A TPM3 TSPAN2 TXNDC16 TXNL4B UBE2Q2 UGT8 VMP1 WNK1 XG ZDHHC14 ZDHHC20 ZYX

Column: 12864_2024_10573_MOESM3_ESM.xlsx-b_Gene_IDs-OT_Darkturquoise
Genes (104): ACTN2 ADGRG6 ADI1 AFG1L AHI1 ANGPT2 ANHX ARMC2 ASRGL1 ATP6V1C2 BCKDHB BPNT1 CALHM5 CCNC CCR6 CENPW CFAP206 COL9A1 COLEC11 CRYBG1 DCPH1 DDX1 DISC1 DLK2 DRC5 DRC8 ECHDC1 EDARADD ENPP3 ERMARD EYA4 FAM89A FBXO28 FBXO5 FIG4 FNDC1 FRK GCFC2 GEN1 GINM1 GNG4 GPATCH11 GTF3C6 HASPIN HHAT HS1BP3 HSP90AB1 ITGB1BP1 IYD KIF25 MAP1LC3C MARCKS MCPH1 METTL9 MNS1 MTFR2 MTRF1L MYCT1 NT5E OSTM1 PDCD2 PEX3 PIGF PIGM PLA2G7 PLAGL1 POU3F2 PPIL4 PPP1R14C PRIM2 QRSL1 RD3 RMND1 RNASET2 RSPH9 RTN4IP1 RWDD1 SAMD3 SF3B6 SH3YL1 SIRT1 SLC17A5 SMPDL3A SMYD2 SNX3 SUPT3H TAAR1 TBCC TBXT TDRD6 TDRP TFB1M TIAM2 TMEM14A TNFAIP3 TP53I3 TPBG TRAF3IP2 TTC27 TTK UFL1 WDR27 ZC3H12D ZUP1

Column: 12864_2024_10573_MOESM3_ESM.xlsx-b_Gene_IDs-OT_Navajowhite2
Genes (34): ANO8 ARAP3 ARFIP1 ARMH4 ASTN2 BLTP2 BRD7 CELF3 CNTNAP1 CUL1 ERGIC2 GANAB GIN1 GIPC1 HCN2 KCNH2 KLHL18 LSM14A MAP1S MECR NLGN3 PLEKHN1 RPAP2 SCAP SET SNPH SPTB SRP54 STX1A STX6 SV2A SYVN1 WHRN XPO6

Column: 12864_2024_10573_MOESM3_ESM.xlsx-b_Gene_IDs-OT_Plum1
Genes (397): A2M ABR ACACA ACSBG1 ACTR3 ADGRB1 ADNP AHCYL2 AIMP2 ALMS1 AMBRA1 AMIGO3 AMPD2 ANKRD13C AP1B1 APC2 ARF4 ARFGAP1 ARHGEF12 ARID1A ARL5B ARL6 ASH1L ATP23 ATP2B2 ATP6V1C1 ATP6V1D ATXN10 AZI2 BCAP29 BCL9 BCL9L BCORL1 BET1 BNC2 BRPF3 BRSK2 BSN BTBD1 BTF3L4 CACHD1 CACNA1B CACNA1C CACNA1I CACNA2D2 CACNB4 CACYBP CAPN15 CARS1 CBFA2T2 CCDC3 CCDC42 CD24 CDC37L1 CDC42 CDC42EP3 CELSR3 CENPK CEP128 CETN3 CLDN10 CLRN3 CMSS1 CNEP1R1 COPS2 COPS8 CPPED1 CPSF4L CREBBP CRTC1 CSNK1A1 CSNK1G2 D2HGDH DAGLA DCAF5 DCTN4 DEPDC5 DGKI DHX30 DNMT3A DPP9 DR1 DRD2 DSCAML1 DSTN DSTYK DTD1 DTNB DUSP8 DVL1 DYNC1LI1 EDC4 EDN2 EGR3 EHMT1 EIF1AX EIF2S3 EIF4G3 ELL ELOA EPHA4 EPHB2 EPHB3 ERBB4 ERGIC3 EZH1 FAM149B1 FAM3C FANCM FAT1 FAT4 FGFBP1 FMNL2 FOXK2 FOXO3 FOXO6 FRAS1 FYTTD1 GALNT13 GALNTL6 GATAD2B GFAP GGCT GIGYF2 GKN2 GLB1 GLRX5 GNAT1 GOLGA2 GORAB GPR179 GRID2IP GRIN1 GRK6 GTPBP10 HCN4 HDAC4 HDGFL3 HEATR6 HELZ HIPK1 HMGB1 HMGN1 HSPA14 HTR6 IFT81 IGFBP4 IGSF3 IL17RA INPPL1 IQCK IQSEC3 IRF2 KCNA1 KCNA10 KCND3 KCNJ3 KCNQ2 KLF9 KLHL17 KMT2D KRR1 KSR1 LAPTM4A LDAF1 LGR6 LIN54 LINGO3 LINS1 LMBRD1 LRP1 LRRC47 LRTM2 LSAMP LUZP1 LYAR LYRM1 LYRM7 MAP2K4 MAP3K13 MAPRE1 MBD5 MCTS1 MCUR1 MED12 MED13L MEF2D MGAT5B MIER2 MILR1 MTMR3 MXD1 MYO9A MZT1 NAA50 NAP1L4 NCOA2 NCOR1 NCS1 NDUFAF2 NEO1 NMUR1 NOC2L NOTCH2 NPM1 NRP2 NSMCE1 NT5C3A NUDT13 NUMA1 NUMB NUP133 NUP98 OCIAD1 ORM2 OSBP2 PACRGL PALM PCDH1 PCDH15 PDCD10 PDE4DIP PITPNM1 PLAGL2 PLEKHA6 PLXND1 PMM1 POLR2A POLRMT POMP POU4F1 PPFIA4 PPID PPM1B PPP1R12B PPWD1 PRDM11 PRDX1 PRKAG2 PRKCB PROM2 PRPF8 PRPSAP2 PRR12 PSMA2 PSMA6 PSMD14 PTCD2 PTCH2 PTPA PTPRF PTPRS PUM3 PWP1 RAB11FIP3 RAB18 RAB21 RAI1 RASGRF1 RASL10B RBBP8NL RBMS3 RCN2 RERE RGS2 RGS7BP RHEB RHOA RHOH RIF1 RIMS3 RIMS4 RMI2 RNF123 RNF157 RNF7 RNFT1 ROGDI RPH3A RPRD2 RRAS2 RSBN1 RUSC2 RWDD4 SBF1 SCARF1 SCN8A SCRT2 SEC62 SEC63 SERF1A SESTD1 SETD1B SETD2 SH2B2 SH3GL3 SIN3A SKP1 SLC12A5 SLC12A9 SLC8A1 SLITRK3 SMAGP SMARCA4 SMARCA5 SMG6 SMG7 SNRNP200 SNX24 SNX5 SNX6 SORL1 SPATA1 SPATA2 SPEG SPEN SPG11 SPOCK1 SQOR SRC SREK1IP1 SRRM1 SSB STK35 STX12 STXBP1 STXBP5L SUGT1 SUPT5H SUPT6H SYAP1 SYNCRIP SZT2 TAF6 TAGLN3 TBC1D15 TBPL1 TCF3 TCP1 TFIP11 THAP1 THG1L THRA TIGAR TLE3 TMEM131 TMEM132C TMEM18 TMEM63C TMEM94 TMSB4X TNRC18 TNRC6C TOGARAM1 TOM1L2 TPM1 TPR TRAF2 TRARG1 TRMT11 TSHZ2 TXNDC12 TXNDC9 UBA3 UBE2D1 UBE2D2 UBE2D3 UBE2F UBE2V2 UBTF UNC13A UPF1 UPF3B USP16 VBP1 VDAC2 VPS26A VWCE WNK2 WNT9B XIAP XYLT2 YIPF4 YPEL5 ZBTB39 ZBTB47 ZC3H15 ZC3H6 ZNF335 ZNF341 ZNF462 ZNF469 ZNF598 ZNF609 ZNF706 ZNRF2 ZSWIM8

Column: 12864_2024_10573_MOESM3_ESM.xlsx-b_Gene_IDs-OT_Lightcyan1
Genes (2362): A1CF A4GNT AAAS AAMP AAR2 ABCB1 ABCB6 ABCF1 ABHD12 ABHD14A ABHD14B ABHD17A ABHD5 ABHD8 ABITRAM ABL1 ABRAXAS1 ABRAXAS2 ABT1 ACAA1 ACADSB ACAP2 ACBD3 ACBD4 ACBD6 ACCS ACE ACER3 ACKR2 ACO1 ACOT11 ACOT8 ACSF3 ACSS2 ACTL6B ACTN1 ACTR5 ADA2 ADAM15 ADAM17 ADAM8 ADAMTS12 ADAMTS17 ADAMTS18 ADAMTS5 ADAT1 ADCY6 ADD2 ADGRB2 ADGRF5 ADGRG2 ADGRG3 ADIPOQ ADO ADORA2B ADPRM ADRA1B ADRA1D AFF3 AGAP2 AGAP3 AGBL5 AGGF1 AHDC1 AHRR AIFM1 AIP AK7 AKAIN1 AKR7A2 AKT1 ALAD ALAS1 ALB ALDH3A2 ALDH4A1 ALDH9A1 ALDOC ALG6 ALKBH2 ALKBH3 ALKBH5 ALKBH7 ALOX5 ALPL ALYREF AMBP AMD1 AMER3 AMIGO1 AMN1 AMT AMZ1 ANAPC11 ANAPC2 ANGPTL4 ANKK1 ANKLE2 ANKMY2 ANKRD1 ANKRD13A ANKRD13D ANKRD2 ANKRD24 ANKRD34A ANKRD39 ANKRD44 ANKRD55 ANKS4B ANO4 ANO9 ANTKMT ANTXRL AOAH AOPEP AP1S1 AP3B2 AP3S1 AP3S2 AP4B1 AP5Z1 APBB1 APBB3 APH1A APLF AQP10 AQP5 ARB2A ARCN1 ARF3 ARFGEF3 ARFIP2 ARFRP1 ARHGAP12 ARHGAP23 ARHGAP44 ARHGAP6 ARHGDIG ARHGEF10L ARHGEF11 ARHGEF17 ARHGEF2 ARID3B ARID5A ARL16 ARL4C ARMC6 ARMC7 ARPC1A ARRDC3 ARRDC4 ARSA ASAP3 ASB16 ASB2 ASB8 ASCL1 ASH2L ASIC1 ASIC4 ASPHD2 ASPN ASPSCR1 ASXL3 ATAD3A ATAT1 ATG101 ATG4D ATG5 ATG9B ATL2 ATM ATOSA ATP10D ATP11A ATP13A2 ATP2C1 ATP4B ATP5F1B ATP5IF1 ATP5MC1 ATP5MC3 ATP5MG ATP5PO ATP6V0B ATP6V1B2 ATP6V1F ATP8B3 ATPAF1 ATPAF2 ATRAID ATRIP ATXN3 ATXN7L2 ATXN7L3 AUP1 AVL9 AVPI1 AXIN1 AZIN2 B3GNT5 B3GNT7 B4GALT3 B4GALT4 B4GALT7 B9D1 BABAM1 BACE1 BAHCC1 BANP BARHL1 BAZ1A BAZ2A BBIP1 BCAN BCAR1 BCHE BCKDK BCL2L1 BCL7A BCL7B BET1L BFAR BFSP2 BICC1 BICD2 BIVM BLM BLOC1S3 BLZF1 BMF BMP15 BMS1 BNC1 BOLA1 BOLA3 BOP1 BORA BORCS6 BORCS7 BORCS8 BRF2 BRI3 BRPF1 BRS3 BSCL2 BSDC1 BTAF1 BTBD10 BTBD17 BTBD19 BTG4 BUD13 BUD23 C1GALT1 C1QL1 C1QTNF4 C6 C7 C9 CA7 CACNA1S CACNB3 CACNG3 CACTIN CAD CADM2 CALHM3 CAMK1 CAMK2B CAMK2N2 CANT1 CANX CAP1 CAPN10 CAPZB CARD9 CARM1 CARMIL2 CASC3 CASKIN1 CASQ2 CAST CASTOR1 CAVIN4 CBARP CBLB CBX2 CBX3 CBX4 CBX5 CC2D1A CCBE1 CCDC117 CCDC12 CCDC122 CCDC124 CCDC137 CCDC141 CCDC142 CCDC149 CCDC15 CCDC187 CCDC191 CCDC198 CCDC50 CCDC57 CCDC62 CCDC73 CCDC77 CCDC78 CCDC80 CCDC88C CCDC9B CCM2 CCN5 CCNF CCNG2 CCNH CCNJ CCNK CCNT1 CCR9 CCSER2 CCT7 CD164L2 CD47 CD84 CDC14A CDC26 CDC42BPB CDC42EP4 CDC42SE1 CDC6 CDCA2 CDH12 CDH17 CDIP1 CDK10 CDK12 CDK2AP2 CDK5 CDK5R1 CDK5R2 CDK5RAP1 CDK9 CDON CDYL CELF6 CENPF CENPI CENPL CENPT CEP104 CEP131 CEP41 CEP83 CEP95 CEPT1 CERCAM CERS3 CFAP20 CFAP57 CFAP74 CFI CGNL1 CHADL CHD1L CHD3 CHDH CHEK2 CHFR CHKB CHMP1A CHMP2A CHMP6 CHPF CHRM3 CHRNA1 CHRNA10 CHRNA2 CHRNB2 CHST1 CHTF18 CHTF8 CIAO1 CIAO2B CIAO3 CIART CIC CILP2 CISD3 CKAP2L CKAP4 CLCNKA CLDN12 CLDN25 CLINT1 CLIP1 CLK2 CLK3 CLN6 CLP1 CLPP CLSPN CLTB CLU CLUL1 CMC2 CMYA5 CNNM1 CNPPD1 CNPY2 CNTLN COASY COBLL1 COG1 COG4 COG8 COIL COL14A1 COL15A1 COL23A1 COL28A1 COL4A1 COL4A2 COLEC10 COLGALT1 COLGALT2 COMP COPA COPB1 COPB2 COPE COPG2 COPS5 COPS7A COQ10A COX7C CPEB3 CPLX2 CPNE7 CPNE9 CPOX CPSF7 CPT1B CRACR2B CRELD1 CRIP2 CRISPLD2 CRK CROT CRTC2 CRYBB1 CRYBG2 CRYZL1 CS CSDC2 CSK CSNK1E CSNK2A2 CSPG5 CST7 CSTF2 CTCFL CTNND2 CTRL CTSB CTSK CTSO CTU2 CUEDC1 CUEDC2 CUL4B CUTC CWC27 CWF19L1 CXCL12 CXCR5 CXXC1 CYB561A3 CYSLTR1 CYSLTR2 CYTH1 DAB2 DAD1 DALRD3 DBF4B DBN1 DBNDD1 DCAF8 DCLK3 DCLRE1A DCPS DCST2 DCTN1 DCX DDAH1 DDB1 DDHD1 DDHD2 DDIT4 DDOST DDX23 DDX25 DDX28 DDX41 DDX43 DDX54 DDX56 DECR2 DEDD DEF8 DENND3 DENND4B DENND6B DGKK DHCR7 DHODH DHRS13 DHRS7B DHX16 DHX32 DHX40 DIAPH2 DIO2 DIPK1A DIPK1B DIRAS1 DIS3L DIXDC1 DKK1 DLD DLGAP3 DLGAP4 DLGAP5 DLL4 DLX4 DMAC1 DMRTB1 DMWD DNAAF19 DNAH10 DNAH3 DNAH5 DNAJA3 DNAJB1 DNAJB2 DNAJB4 DNAJC17 DNAJC28 DNAJC5G DNAJC9 DND1 DNM2 DNPEP DNTTIP1 DNTTIP2 DOHH DONSON DPH1 DPH2 DPH3 DPYS DPYSL5 DQX1 DRAP1 DRC11 DRC4 DST DTX2 DTX4 DTYMK DUS3L DUSP26 DUSP29 DUSP7 DVL3 DYNC1I2 DYNC1LI2 DYNC2I2 DYRK2 E2F4 EAF2 ECE1 ECEL1 ECI1 ECPAS ECSIT EDC3 EEF1A2 EEF1AKMT1 EEF1AKMT2 EEF1AKMT4 EEF1G EEF2 EEF2KMT EEFSEC EFCAB10 EFHB EFNA3 EFNA4 EGR4 EHBP1 EHF EI24 EIF2AK1 EIF2AK3 EIF2B4 EIF3G EIF3I EIF4A3 EIF4B EIF4E3 EIF4EBP1 ELAC2 ELF2 ELFN1 ELMOD3 ELOF1 ELP4 ELP6 EMC1 EMC10 EMC4 EMC6 EMCN EMID1 EMILIN1 EML4 ENGASE ENHO ENOPH1 ENPEP ENTPD4 ENTREP2 EPHA7 EPN3 EPRS1 EPS8L3 ERCC1 ERCC6L2 ERI2 ERO1B ESF1 ESPN ETHE1 ETV5 EXOC1 EXOC6 EXOSC1 EXOSC5 EXOSC6 EXOSC7 EXPH5 EXTL1 F11R F2RL1 F2RL3 FAAH2 FAAP100 FAAP24 FABP6 FAIM2 FAM107A FAM110A FAM120A FAM13B FAM171A1 FAM171A2 FAM174C FAM181B FAM193A FAM193B FAM204A FAM241A FAM43B FAM76B FAM81A FANCE FANCF FARSA FASTK FASTKD4 FBXL16 FBXO11 FBXO21 FBXO30 FBXO32 FBXO42 FBXO46 FBXO47 FBXO8 FBXW4 FBXW8 FBXW9 FCF1 FCHO1 FCHSD2 FCSK FDX1 FEM1B FEM1C FETUB FEZ1 FEZ2 FGF14 FGF4 FGFBP3 FGFR1 FGFR4 FHIP1B FILIP1L FJX1 FKBP1B FKBP6 FKBP7 FKBP8 FKRP FLVCR1 FMC1 FMR1 FNDC3A FNDC4 FNDC7 FOSB FOXE1 FOXL3 FOXQ1 FOXRED1 FPGS FRMD8 FRS2 FSD1 FSTL3 FTO FTSJ3 FUCA1 FURIN FUT8 FUT9 FYN FZD6 FZD9 G2E3 G3BP1 G6PC3 GAA GABRA6 GABRP GABRR3 GADD45GIP1 GADL1 GALE GALK1 GALNT1 GALNT10 GALNT4 GALNT5 GAMT GAS1 GAS2L1 GAS2L3 GASK1B GBE1 GCC1 GCM1 GCM2 GDF1 GDF15 GDPGP1 GFRA2 GFUS GGCX GGT5 GINS1 GINS4 GIT1 GJD3 GLB1L GLI1 GLMN GLRX3 GLS GM2A GMEB2 GMPPA GMPS GNA13 GNAI3 GNG13 GNL3 GNPDA2 GNS GOLGA1 GOLGB1 GOLIM4 GOLPH3L GPAA1 GPATCH2 GPBP1 GPC3 GPC6 GPR141 GPR162 GPR171 GPR183 GPR37L1 GPR61 GPRC6A GPRIN1 GRHPR GRK2 GRK7 GRM4 GRN GRXCR2 GSAP GSX1 GTF2A1 GTF2H5 GTF3C2 GTPBP3 GUCD1 GULP1 GUSB GXYLT2 GZF1 HAAO HAGH HAO2 HAP1 HAPLN4 HAX1 HBE1 HBP1 HBS1L HDAC3 HDAC5 HDAC7 HDC HDDC3 HDHD3 HECA HECTD3 HELQ HENMT1 HEPACAM HEPHL1 HERC4 HEXA HEXIM1 HEYL HGS HIC1 HIGD2A HINFP HINT1 HINT2 HJV HMG20B HMGCL HNF4A HNF4G HNRNPA1 HNRNPA3 HNRNPAB HNRNPH1 HNRNPK HNRNPL HNRNPM HNRNPR HOGA1 HOOK2 HOXC13 HPS1 HRH1 HS2ST1 HSCB HSD17B1 HSD17B10 HTATIP2 HTATSF1 HTR1A HTR2A HYI HYPK IBA57 IBTK ICAM5 ICMT IDH3B IER5 IFNLR1 IFT22 IGBP1 IGF2BP2 IGFBP3 IGSF21 IKBKG IL13RA1 IL13RA2 IL17RC IL17RD IL18 IL1RAPL1 IL1RAPL2 IL20RA IL21 IL26 ILF2 ILF3 ILK IMP4 IMPDH2 INA INAFM2 ING4 INKA1 INKA2 INO80B INTS3 INTS5 INTS8 IP6K1 IPO13 IQCB1 IQCE IQUB IREB2 IRF2BPL IRF5 IRX6 ISG20L2 ISX ISYNA1 ITGA10 ITGA2B ITGB6 ITPA ITPR3 ITPRID2 JAG1 JAG2 JAGN1 JAK1 JAK2 JAKMIP1 JAM2 JMJD1C JMJD8 JOSD2 JPH2 JUND KANSL1 KANSL2 KANSL3 KAT2A KAT2B KAT5 KAT7 KAT8 KATNAL2 KATNBL1 KBTBD11 KBTBD4 KBTBD8 KCNAB2 KCNH7 KCNJ10 KCNJ5 KCNK13 KCNMB2 KCNN1 KCNT2 KDM2A KDM6A KEAP1 KHK KHSRP KIAA0232 KIAA0586 KIAA1143 KIAA1614 KIF14 KIF15 KIF21A KIRREL3 KLC4 KLF3 KLF8 KLHDC3 KLHDC8A KLHL12 KLHL25 KLHL28 KLHL42 KMT2C KMT5B KRAS KRI1 KRT222 KRTCAP3 KTI12 KXD1 L2HGDH LAMA3 LAMTOR2 LAMTOR4 LAMTOR5 LARGE2 LARP4 LARP6 LARS2 LATS1 LAYN LDB1 LDB3 LDLRAD3 LEMD2 LGALSL LGI3 LHFPL4 LHX5 LHX8 LIG4 LIMK1 LIMS1 LIN52 LINGO1 LITAFD LLGL1 LMAN2 LMAN2L LMBR1L LMF1 LMF2 LMO2 LMTK1 LNPEP LONRF2 LOXL3 LPAR3 LRFN1 LRP2BP LRPPRC LRR1 LRRC2 LRRC39 LRRC3C LRRC57 LSM10 LSM4 LURAP1 LYPLA2 LYRM9 LZTFL1 LZTS2 MAB21L2 MAB21L4 MACROD2 MAD1L1 MADCAM1 MAN1A1 MAN1C1 MAN2A1 MANBAL MANEA MAP1LC3B MAP2 MAP3K19 MAP3K2 MAP3K5 MAP3K9 MAP4K4 MAP4K5 MAP9 MAPK13 MAPK8IP2 MAPKAP1 MAPRE3 MARCHF2 MARK2 MARS2 MASP2 MAST1 MAT1A MAT2A MATCAP1 MATR3 MAU2 MAX MBD1 MCAT MCCC1 MCL1 MCM6 MCOLN1 MCOLN3 MCRIP1 MCRIP2 MDFIC MEA1 MED11 MED16 MED18 MED19 MED24 MED27 MED29 MEF2B MEOX1 MEPCE MEST METRN METTL1 METTL13 METTL23 METTL26 METTL3 METTL6 MFSD11 MFSD12 MGAT1 MGAT2 MGAT4B MGAT4C MGAT5 MGRN1 MIA3 MIDN MIEF2 MIER1 MINDY1 MINDY2 MIS12 MKNK2 MKS1 MKX MLF2 MLLT3 MLST8 MLX MMAA MMAB MMP16 MMS19 MOB1B MOB3A MOB3C MOCS2 MOCS3 MOGS MON1A MORF4L1 MPI MPLKIP MPND MPP1 MPP2 MPPED2 MPV17L MRAP MRM3 MRPL1 MRPL10 MRPL16 MRPL17 MRPL2 MRPL22 MRPL24 MRPL28 MRPL34 MRPL37 MRPL41 MRPL44 MRPL51 MRPL54 MRPL9 MRPS11 MRPS12 MRPS16 MRPS18B MRPS2 MRPS24 MRRF MRTO4 MSANTD2 MSH4 MSL1 MSN MSRA MSTO1 MTA1 MTA2 MTA3 MTCH1 MTCH2 MTDH MTERF4 MTFR1L MTG1 MTHFD2 MTIF2 MTMR11 MTMR14 MTNR1A MTPN MTRF1 MTSS1 MTSS2 MTX1 MUC13 MUSTN1 MVD MXD3 MYBPC1 MYG1 MYH11 MYH9 MYL2 MYLK MYO10 MYO15A MYO18A MYO1H MYOZ1 N4BP1 N4BP3 NAA15 NAA16 NAA25 NAA30 NAA38 NAA40 NAA60 NAB2 NABP2 NAGK NAGLU NAGPA NAIF1 NANOS1 NATD1 NAXE NCAN NCDN NCKAP5 NCKAP5L NCSTN NDC1 NDEL1 NDOR1 NDUFA1 NDUFA11 NDUFA13 NDUFA2 NDUFA7 NDUFA8 NDUFAF3 NDUFAF8 NDUFB4 NDUFB6 NDUFB7 NDUFB9 NDUFC2 NDUFS2 NDUFS5 NDUFS8 NDUFV1 NECAB2 NECAB3 NECTIN3 NEDD1 NEDD4 NEK1 NEK7 NEK8 NEMP1 NETO2 NEU3 NEU4 NEUROG2 NF2 NFATC3 NFKB1 NFX1 NGFR NGRN NHEJ1 NHLRC3 NHP2 NICN1 NID1 NIFK NIP7 NIPAL2 NIPSNAP1 NIT1 NKAIN4 NKIRAS2 NLGN1 NMD3 NME6 NMNAT1 NMT1 NNT NOB1 NOL9 NONO NOP2 NOP56 NOP9 NOS1 NOSIP NPDC1 NPLOC4 NPR1 NPRL3 NPTX1 NPW NR1D1 NR2C2AP NR2F6 NR3C1 NR4A1 NR5A1 NRBP1 NRGN NRK NSFL1C NSUN2 NT5DC2 NT5M NTMT1 NTMT2 NTNG2 NTPCR NUBP2 NUDC NUDCD3 NUDT16L1 NUDT17 NUDT8 NUP160 NUP85 NUP88 NXF1 NXNL1 NXPH4 NYAP1 NYX OC90 OCLN ODF2 ODF2L OGFOD2 OGG1 OLAH OPA3 OPN1SW OSBPL7 OSCP1 OSGEP OTOA OTUB1 OTUD1 OTULIN OVCA2 OVCH2 OXLD1 P2RX6 P3H3 P4HTM PABPC4 PACSIN2 PAF1 PAICS PAK4 PAK5 PALD1 PAM PANK1 PANX3 PAOX PAPOLA PAPOLG PAQR7 PARD6A PARN PARP8 PAXX PBDC1 PC PCDH12 PCGF1 PCGF2 PCIF1 PCK1 PCNA PCSK7 PCSK9 PCYOX1L PDCL2 PDE10A PDE4A PDE6C PDF PDGFRA PDHA1 PDIA2 PDIA5 PDK2 PDPK1 PDRG1 PEDS1 PEF1 PELP1 PES1 PEX1 PEX10 PEX11B PEX11G PEX19 PEX2 PEX6 PFAS PFDN2 PFKL PGAM1 PGAP2 PGAP3 PGLS PGP PGS1 PHACTR4 PHB1 PHF1 PHF14 PHF2 PHF24 PHF3 PHF8 PHGDH PHOSPHO1 PHPT1 PHTF2 PHYHIP PI4KB PIEZO1 PIEZO2 PIF1 PIGN PIGS PIGT PIGU PIGV PIH1D1 PIK3C2B PIK3C2G PIK3CA PIK3CG PIK3R1 PIK3R2 PIK3R6 PIN4 PIPOX PITHD1 PITRM1 PJVK PKD2L1 PKN2 PLA2G12B PLBD2 PLCE1 PLCXD1 PLCXD2 PLEKHA1 PLEKHA5 PLEKHH3 PLEKHM1 PLEKHM2 PLEKHO2 PLIN1 PLK3 PLPP1 PLPP6 PLPPR3 PLPPR5 PLXDC1 PMM2 PMS1 PNKD PNKP PNPT1 POGZ POLD2 POLG2 POLK POLR1H POLR2B POLR2E POLR2G POLR3C POLR3D POMGNT1 PORCN POU3F1 POU4F2 POU6F1 PPIA PPIP5K2 PPM1D PPM1J PPM1M PPOX PPP1CA PPP1R12A PPP1R17 PPP1R9B PPP2R1A PPP2R2C PPP2R5C PPP4R1 PPP4R2 PPP6C PPP6R2 PRADC1 PRDM5 PREB PRELID1 PRIM1 PRKAB2 PRKAG1 PRKCI PRKCZ PRKD3 PRKG2 PRL PRMT3 PRMT8 PRP4K PRPF19 PRPF4 PRR18 PRR7 PRRG4 PRRT3 PRUNE1 PSMB3 PSMB4 PSMC3IP PSMC5 PSMD3 PSMD5 PSMF1 PSMG3 PSPN PTAR1 PTBP1 PTCD1 PTCRA PTF1A PTGS2 PTH PTPDC1 PTPMT1 PTPN12 PTPN21 PTPN23 PTPN9 PTPRG PTPRJ PTPRR PTPRZ1 PTRH1 PTRH2 PUF60 PUM2 PUS3 PWWP2B PYCR3 PYGO2 PYURF QPCTL QRFPR QTGAL QTRT1 R3HDM2 R3HDM4 R3HDML RAB11FIP5 RAB13 RAB15 RAB19 RAB23 RAB24 RAB27A RAB30 RAB33A RAB3A RAB42 RAB5C RAB5IF RAB8B RABEPK RABGAP1L RABGEF1 RABL2A RAD23A RAD51C RAD51D RAD54L RAI2 RALB RALY RALYL RANBP3L RAP1B RAP1GAP RAPGEFL1 RARA RASSF1 RB1 RBBP4 RBBP5 RBFOX3 RBM15B RBM17 RBM22 RBM7 RBMS1 RBMS2 RBPJ RCAN1 RCBTB1 RCC1 RCE1 RCHY1 RDH8 RDX RECK REEP2 REG4 RELA RELL2 RETREG1 RETREG2 RETREG3 REX1BD RFX4 RFX5 RGS19 RHBDL1 RHCE RHOJ RIGI RIMKLB RIOX1 RIPK1 RIPK4 RIPOR1 RMND5A RNASEH2A RND1 RNF115 RNF121 RNF122 RNF166 RNF168 RNF208 RNF212B RNF214 RNF215 RNF217 RNF26 RNF34 RNF41 RNF44 RNPEP RPAP3 RPE RPL17 RPL23 RPL38 RPL6 RPP25L RPRM RPS15 RPS27 RPS28 RPS29 RPS6KB2 RPUSD1 RPUSD4 RRAGC RREB1 RRP15 RRP1B RRP8 RRS1 RSF1 RSPO4 RSRP1 RTCB RTKN RTN4R RUFY2 RUNDC1 RUNDC3A RUSC1 RWDD3 RXRA RXRG S100A14 S100Z SACK1C SACK1F SAMD10 SAMD15 SAMD8 SAMHD1 SAP130 SARM1 SARS1 SASS6 SATB1 SAXO2 SAYSD1 SCAF4 SCAMP3 SCARA5 SCARF2 SCFD1 SCLY SCMH1 SCN4A SCNM1 SCRN2 SCYL1 SDE2 SDHAF2 SDHB SDHC SDHD SDR39U1 SDR42E2 SEC23A SEC23B SEC24D SEC61B SEL1L SEL1L3 SELENOH SELENOM SEMA3F SEMA4A SEMA4B SEMA4C SEMA6B SEPTIN12 SEPTIN4 SERINC2 SERINC4 SERP1 SERPINC1 SERPINF2 SETDB1 SEZ6 SEZ6L SF3A3 SF3B4 SFT2D3 SFXN4 SGCE SGMS1 SGO1 SGPP1 SGSH SGTA SH2D5 SH3GL1 SH3GLB2 SH3RF2 SH3TC2 SHARPIN SHC2 SHF SHISA4 SHISA8 SHISAL2A SHLD3 SHMT2 SHOC2 SHPK SHQ1 SIDT2 SIGMAR1 SIK1 SIK3 SIMC1 SIPA1L2 SIRT3 SIRT6 SIRT7 SIVA1 SKIDA1 SKIL SLAIN2 SLC10A7 SLC15A1 SLC16A2 SLC16A7 SLC20A1 SLC20A2 SLC25A13 SLC25A14 SLC25A16 SLC25A24 SLC25A26 SLC25A34 SLC25A38 SLC25A39 SLC25A5 SLC26A4 SLC29A4 SLC2A11 SLC30A1 SLC30A6 SLC30A7 SLC32A1 SLC35A2 SLC35B1 SLC35D2 SLC35E4 SLC35F5 SLC36A4 SLC37A4 SLC38A1 SLC39A12 SLC39A14 SLC39A3 SLC4A7 SLC52A3 SLC5A1 SLC5A11 SLC5A6 SLC61A1 SLC6A8 SLC7A4 SLC7A6 SLC9A9 SLITRK1 SLK SLX4IP SMAD2 SMAD6 SMARCA2 SMARCAD1 SMARCB1 SMARCC1 SMARCC2 SMARCD1 SMARCE1 SMC3 SMC5 SMCHD1 SMG8 SMG9 SMIM24 SMIM29 SMIM33 SMPD2 SMS SMYD3 SMYD5 SNAI2 SNAP23 SNAPC5 SNAPIN SNCB SND1 SNF8 SNORC SNRPB SNRPC SNTA1 SNTB2 SNX10 SNX11 SNX12 SNX21 SOAT1 SOBP SORCS1 SOX12 SP2 SPACA9 SPARCL1 SPATA22 SPATA2L SPATA6 SPG7 SPHK1 SPIN1 SPIRE2 SPOCK2 SPOCK3 SPOP SPOPL SPOUT1 SPR SPRN SPRYD3 SPSB3 SPTY2D1 SQSTM1 SRBD1 SREBF1 SRF SRP14 SRP9 SRRM3 SRRM4 SSBP4 SSR3 SSRP1 SSTR2 SSTR4 SSX2IP ST3GAL2 ST3GAL6 ST6GALNAC1 ST6GALNAC3 ST6GALNAC6 STAG2 STAMBP STARD3 STARD7 STIL STK16 STK38 STK4 STMN1 STOML2 STRIP1 STRN3 STT3A STT3B STUB1 STX11 STX18 STX1B STX5 STX7 STXBP4 SUB1 SUGP2 SUMF1 SUMF2 SUN1 SUPT20H SUPT4H1 SURF2 SUSD1 SVOPL SYCE2 SYF2 SYMPK SYNM SYS1 SYT11 SYT12 SYT7 SYTL5 SZRD1 TACR2 TACR3 TADA2A TADA3 TAF10 TAF11 TAF1C TAF5 TAF6L TAF8 TAFA5 TAMALIN TANGO6 TANK TARBP2 TARDBP TARS2 TAS1R1 TBC1D10A TBC1D12 TBC1D20 TBC1D23 TBC1D25 TBC1D8 TBCCD1 TBL1X TBL2 TBL3 TCEA3 TCEANC2 TCERG1L TCF12 TCF25 TCHH TCIRG1 TCTA TCTN1 TDG TDRD12 TDRD15 TDRD5 TDRKH TEAD3 TECTB TEDC2 TEKT4 TENT4A TENT5A TEPSIN TERB2 TESK1 TEX264 TFAP4 TFCP2 TFDP2 TFG TGFA TGFBR2 THAP4 THBS1 THBS2 THOC3 THOP1 THUMPD2 TIA1 TIGD5 TIMCC TIMELESS TIMM10B TIMM22 TLCD3A TLCD3B TLE5 TLK1 TM2D2 TM6SF2 TM7SF3 TM9SF4 TMCC2 TMCO1 TMED4 TMED5 TMED8 TMEM101 TMEM108 TMEM11 TMEM115 TMEM120A TMEM129 TMEM132A TMEM138 TMEM141 TMEM147 TMEM161B TMEM169 TMEM181 TMEM184C TMEM198 TMEM203 TMEM204 TMEM205 TMEM214 TMEM216 TMEM218 TMEM222 TMEM238 TMEM25 TMEM250 TMEM258 TMEM26 TMEM260 TMEM266 TMEM269 TMEM271 TMEM272 TMEM35A TMEM35B TMEM40 TMEM50A TMEM52B TMEM54 TMEM59L TMEM61 TMEM8B TMEM98 TMIE TMLHE TMT1A TMTC3 TMUB1 TMUB2 TMX2 TMX4 TNFAIP6 TNFRSF11A TNFRSF6B TNFSF10 TNFSF11 TNFSF15 TNFSF4 TNIP1 TNK2 TNNC1 TNNI2 TNPO3 TOE1 TOMM40L TOMM5 TOP2B TOR1AIP2 TOR2A TOR3A TP53RK TPCN2 TPD52L2 TPGS1 TPH1 TPP1 TPPP TPST1 TPST2 TRA2A TRA2B TRAF3 TRAF6 TRAF7 TRAM1 TRAM2 TRAP1 TRAPPC2 TRAPPC4 TRAPPC5 TRIM3 TRIM37 TRIM46 TRIM59 TRIP12 TRIP4 TRIT1 TRMT2A TRNP1 TRPC7 TRPT1 TRUB1 TSC22D1 TSC22D3 TSFM TSLIG3A TSNAX TSPAN10 TTC13 TTC3 TTC31 TTC32 TTC34 TTC36 TTC4 TTC5 TTN TUBB3 TUBG1 TUBGCP2 TUBGCP3 TUSC1 TUSC2 TWF2 TWNK TXNRD3 TYSND1 TYW2 U2AF1 UAP1L1 UBA1 UBA5 UBE2C UBE2E1 UBE2J2 UBE2M UBE2Q1 UBE2R2 UBE2V1 UBIAD1 UBLCP1 UBQLN4 UBTD1 UBXN1 UCK2 UCKL1 UGDH UHRF1 UHRF2 UIMC1 ULK3 UMODL1 UNC119 UNC45B UQCR11 UQCRH UROC1 USB1 USF1 USP19 USP21 USP25 USP39 USP43 USP53 USP7 USP8 USP9X UTP15 UTP4 UXS1 VAMP7 VAMP8 VANGL2 VAPB VCF1 VCL VEPH1 VMA12 VMA22 VPS16 VPS25 VPS33B VPS35L VPS36 VPS37C VPS37D VPS45 VPS51 VPS72 VPS9D1 VSIG10L2 VSTM2L VSTM4 VSTM5 VTI1A VWA3A VWA3B VWA5B2 WARS1 WARS2 WASHC2C WASHC4 WBP1 WBP11 WBP2 WDR17 WDR18 WDR24 WDR26 WDR48 WDR54 WDR55 WDR73 WDR74 WDR91 WFDC1 WIPF2 WIZ WNT1 WNT11 WNT3 WNT5B WRAP73 WSB2 WSCD2 WTAP WWC1 WWOX WWP2 XAB2 XIRP2 XK XKR5 XKR7 XKR8 XPNPEP1 XPO1 XPO7 XRCC1 XRCC5 XXYLT1 XYLT1 YAF2 YEATS2 YIPF5 YJU2 YKT6 YPEL4 YRDC ZBTB17 ZBTB25 ZBTB3 ZBTB33 ZBTB35 ZBTB45 ZBTB7B ZC2HC1C ZC3H10 ZC3H18 ZC4H2 ZCCHC24 ZCCHC9 ZDHHC1 ZDHHC12 ZDHHC16 ZDHHC17 ZDHHC18 ZDHHC21 ZDHHC5 ZFAND2B ZFHX4 ZFP36L1 ZFP64 ZFP91 ZFPM1 ZFTRAF1 ZFYVE27 ZGPAT ZNF276 ZNF292 ZNF326 ZNF346 ZNF365 ZNF366 ZNF367 ZNF385D ZNF414 ZNF488 ZNF503 ZNF513 ZNF589 ZNF593 ZNF638 ZNF648 ZNF653 ZNF687 ZNF692 ZNHIT3 ZNRF1 ZPR1 ZSWIM5 ZSWIM6 ZZZ3

Column: 12864_2024_10573_MOESM3_ESM.xlsx-b_Gene_IDs-OT_Greenyellow
Genes (211): ACACB ADAM12 ADAMTSL3 ADGRA2 ADGRD1 AEBP1 AHNAK AKNA ALCAM ALDH1A2 ALX4 ANGPTL2 ANTXR2 ANXA1 AP1AR APCDD1L ARHGAP28 ARL13A ARL6IP5 ASPDH ATP10A ATP2C2 BMP2 BMP3 BMP6 C1QTNF5 CAPN9 CASR CCN2 CCN3 CD99 CDC42EP1 CDH11 CEBPD CHRDL1 CIMIP2A CLCF1 CLDN14 COL18A1 COL1A2 COL5A1 COL6A1 COL6A2 COL8A2 CORIN CPED1 CRABP2 CTNNA1 CUBN DCN DDR2 DECR1 DSC1 DSG2 DSP ECM2 EFEMP1 EFNB1 ENG EPYC ESM1 EXT1 EYA1 FBLN2 FBLN5 FGL2 FHL5 FLNB FOXC1 FOXC2 FOXD1 FOXD2 FZD4 GALM GATA5 GATM GDF7 GDPD4 GHR GPC1 GPC4 GPX8 GYPC HHIPL1 HTRA3 ID2 IGF2 ISLR ISM2 ITGA8 ITIH2 JAM3 JPT2 KDR KIAA1210 KLF2 KLF4 KRT80 LAMA2 LAMB2 LAMC3 LBHD2 LCN15 LEPR LHFPL2 LPAR4 LPL LTBP2 LTK LUM MDK MEOX2 MEP1B MFSD2B MRC2 MSX2 MXRA5 MXRA8 MYO1C NHSL3 NIBAN2 NID2 NSUN3 OCSTAMP OGN OLFML2A OLFML3 OSR1 PAPLN PDCD2L PDGFC PDGFRB PDPN PERP PHLDB2 PI15 PKP2 PLEKHH2 PLN PMP22 PNPLA7 PRDM6 PRELP PRIMPOL PRRX1 PTGER2 RAB11FIP1 RASD1 RBP5 RBPMS2 RILPL2 RPA1 SCIN SERPIND1 SERPINF1 SERPINH1 SFN SFRP1 SGMS2 SIDT1 SIGLEC15 SIX1 SIX2 SLC13A3 SLC16A12 SLC19A1 SLC22A2 SLC26A1 SLC26A5 SLC26A7 SLC2A10 SLC2A9 SLC38A4 SLC39A8 SLC5A5 SMOC2 SMYD4 SNX22 SOS2 ST6GAL1 STAU2 STOM STRA6 SYNPO TBX15 TBX18 TCF7L1 TGM2 THBS4 TIMP3 TMEM106C TMEM114 TMEM263 TMEM37 TMPRSS9 TNC TNFAIP2 TNFAIP8 TSKU UNC5B USP10 VASN VILL VIM WDR86 WNT6 WTIP XDH YAP1 ZBTB46 ZNF217

Column: 12864_2024_10573_MOESM3_ESM.xlsx-b_Gene_IDs-OT_Lightpink4
Genes (25): BAG3 CRELD2 DGKQ DNAJA1 DNAJA4 DNAJB9 ENOX1 FXR1 HERPUD1 HSP90AA1 HSP90B1 HSPA2 HSPA4 HSPA5 HSPA8 HSPD1 HSPH1 HYOU1 LAMC2 P4HA2 PDIA4 PDIA6 SDF2L1 SPART SRL

Column: 12864_2024_10573_MOESM3_ESM.xlsx-b_Gene_IDs-OT_Darkgreen
Genes (274): ABHD11 ABI1 ACP1 ACSL1 ACSL3 ADAM10 AGPS AK5 ALDH1L2 ANGEL2 ANKS1B AQP9 ARHGEF3 ARL15 ARPP19 ASCC2 ASPH ATF2 ATN1 B3GALT1 B4GAT1 BCAT1 BCLAF3 BOD1 BRMS1L BTBD3 CACNA2D1 CALM1 CAPZA2 CARNMT1 CCDC91 CCPG1 CCZ1 CDC123 CDC50A CDV3 CERK CHP1 CIMAP3 CLASP2 CLCN3 CLGN CLPTM1L CNN1 CNOT7 COQ9 CORO1B CPE CPLANE2 CPLX1 CRNKL1 CRYL1 CSNK1D CSTF1 CUL2 CYRIA DCAF12 DCUN1D4 DIO3 DNAJB14 DPY19L3 DUSP22 E2F6 EIF4E2 EIF4EBP3 ELOC ELOVL4 ELOVL5 ENTPD7 ENTREP3 EPS15 EPS15L1 ESCO1 ETNK1 EVI5 EWSR1 EXOC3 FAM110D FAM199X FAM222A FANCG FAR1 FBXO9 FDXR FNBP4 FOXL1 GABRA1 GLIS2 GLRA3 GNB1 GOLPH3 GOLT1B GOPC GPM6A GPN2 GRINA GSE1 HES4 HRH2 IFFO1 IFNGR1 IGF2R IGHMBP2 IPO5 ITGA6 JPH3 KDSR KIF5B KPNA3 LBR LGI1 LIPT2 LMBRD2 LRRC10B LRRC4 LSM14B M6PR MAP3K7 MAP7D1 MAPK1 MAPT MARCHF5 MAST3 MBD3 MESD MIB1 MMEL1 MRPL15 NAA35 NCAM2 NCOA7 NDRG4 NECTIN1 NIPA1 NISCH NOL4L NRCAM NRF1 NSUN5 NTRK2 NUP50 OSBPL11 OVOL1 OXCT1 OXR1 PACSIN1 PAIP1 PAN2 PAPSS2 PATL1 PCBP2 PCGF5 PDK1 PDK3 PDZD8 PGRMC1 PHAX PHF6 PLRG1 PNPLA8 PPARGC1A PPP1CB PPP1CC PPP1R2 PPP1R21 PPP2R5E PPRC1 PRKCA PRMT7 PRPF3 PRPF39 PRUNE2 PSEN2 PURB RAB33B RAB3C RAB3GAP2 RAB5A RAB5B RAB9A RABL6 RAD1 RAD23B RALA RANBP1 RASSF9 RB1CC1 RCCD1 RELCH RHBDF2 RNF141 RNF170 RO60 ROBO4 RSKR SAMTOR SAR1B SCAMP1 SEC31A SEC61A1 SEMA6D SF3A1 SHB SLC16A3 SLC1A3 SLC30A9 SLC35E3 SLC8B1 SMARCD2 SMIM14 SNX2 SNX30 SOCS6 SP1 SPAG9 SPRED1 SPTLC1 SRA1 SRSF7 ST14 STAT3 STAT6 STK11 STK26 STRN STX17 SUGP1 TBC1D14 TBC1D22A THOC5 TLN1 TM9SF3 TMED7 TMEM106B TMEM132E TMEM164 TMEM170B TMEM175 TMEM33 TMEM39B TMEM41B TMF1 TMX3 TRAPPC14 TRAPPC2L TRIM54 TSPAN13 TSPAN14 TTI2 UBAP2 UBAP2L UBE2K UBE2W UBE3A UBE3C UBL5 UBXN2B UCHL3 UGCG UNC45A USP3 VAC14 WDR11 WNK4 XPOT YME1L1 ZBED4 ZBTB48 ZBTB7A ZFAND5 ZNF384 ZNF451 ZNF639 ZNF703

Column: 12864_2024_10573_MOESM3_ESM.xlsx-b_Gene_IDs-OT_Sienna3
Genes (58): ABCD4 ACYP1 ADCK1 ALKBH1 AP4S1 BATF CCDC177 CINP CLEC14A COQ6 CX3CR1 DCAF4 DDB2 DEGS2 DGKZ EAPP ECT2 EIF2AK4 ENTPD5 F2 GJD2 GPN1 GSTZ1 IFT43 ITPKA JMJD7 LGMN LYSET MOK NDUFAF1 NFKBIA NOCT NPC2 NRDE2 PAMR1 PIGH PLA2G4F PLEK2 PLEKHD1 PRR5L PSMC1 PTGR2 RAD51B RPS6KL1 SIX4 SLC25A21 SPINT1 SYNE3 TDP1 TIPIN TP53I11 TRDMT1 TTC8 TTLL5 VIPAS39 VPS39 ZDHHC13 ZFYVE26

Column: 12864_2024_10573_MOESM3_ESM.xlsx-b_Gene_IDs-OT_Darkolivegreen
Genes (58): ABCB11 ACER1 ACMSD AOX1 ASB12 ASDURF CHN1 CIRSR CMKLR2 CWC22 DNAJC10 DPP10 DPP4 DUSP19 ESYT3 FAM181A FASTKD1 FASTKD2 GTF3C3 HAT1 HIBCH IFIH1 IL20RB INO80D ITGAV KLHL23 KLHL41 LCT METTL21A METTL5 MTX2 MYO1B MYO3B NEMP2 NIF3L1 ORMDL1 OSGEPL1 PECR PLCL1 PPIL3 PPP1R1C REN RFTN2 RNF25 SGO2 SPATS2L STAT4 STEAP3 STK17B TG TMEM237 TYW5 UACA UBE2E3 VIL1 WDHD1 WIPF1 ZRANB3

Column: 12864_2024_10573_MOESM3_ESM.xlsx-c_HUB_Gens-OT_Salmon
Genes (32): ADCK2 ADSL ASZ1 CENPM CHPT1 COG5 DBX2 DEPDC4 GPR37 HAL HELB HMGA2 IFT56 IL2RB LAMB4 MED21 PHETA2 PVALB RECQL RIC8B SLC25A3 SOCS2 STAB2 SULT4A1 SYCE3 TCP11L2 TOMM22 TPRKB TSPO TWF1 VWF ZCRB1

Column: 12864_2024_10573_MOESM3_ESM.xlsx-c_HUB_Gens-OT_Thistle1
Genes (7): CAPSL CCDC166 CCDC170 CFAP47 FOXJ1 LRRC43 MLPH

Column: 12864_2024_10573_MOESM3_ESM.xlsx-c_HUB_Gens-OT_Lightyellow
Genes (5): CARTPT HMX2 ISL1 RET SLC17A8
